Paper: PMC5156926
Source: Rummagene, which extracts columns of genes from supplementary tables. Genes are given as human symbols even where the study used another organism, and not in the table's order.

Column: srep39153.nxml--Primer_pair
Caption: designed from known mitogenomes of Lymantriidae, and synthesized by Invitrogen Co. Ltd. Shanghai, China (**Table 4**)  Details of the primers used to amplify the mitogenome of L. salicisF1R1F2R2F3R3F4R4F5R5F6R6F7R7F8R8F9R9F10R10F11R11F12R12F13R13
Genes (14): ATP5PF, CD1A, CD1C, CD1D, F10, F11, F12, F2, F3, F5, F7, F8, F9, GPR17
